Paper: PMC11162499
Source: Rummagene, which extracts columns of genes from supplementary tables. Genes are given as human symbols even where the study used another organism, and not in the table's order.

Column: 41467_2024_49343_MOESM11_ESM.xlsx-SI_Figure_6d-Unnamed_1; 41467_2024_49343_MOESM11_ESM.xlsx-SI_Figure_9c-Unnamed_1; 41467_2024_49343_MOESM11_ESM.xlsx-SI_Figure_15c-Unnamed_2
Genes (11): BBS9, C12orf57, C2, C3, C4A, C5, C6, C7, C9, PLAC8, SUPT20H
